Source: Rummagene, which extracts columns of genes from supplementary tables. Genes are given as human symbols even where the study used another organism, and not in the table's order.

Genes (12): CDH11, SULF1, ZIC2, IRX3, EFNB2, COL1A2, E2F2, UCHL1, IGFBP7, SPARC, SPP1, PTTG1
Column: 1471-2407-11-78-S1.DOCX-0-Gene
Caption: Reverse transcription (RT) was performed using 2 μg total RNA, 50 μM decamer and **1**  Additional file 1Supplementary Table S1: Sequences and accession numbers for the forward (FOR) and reverse (REV) primers used in real-time RT-PCR  Click here for file

Genes (9): MAL2, BRINP3, BNIP3, CLDN1, HMOX1, CDH17, TXNIP, LCN2, GPX1
Column: 1471-2407-11-78-S1.DOCX-1-LDHB

Paper: PMC3053267
